Paper: PMC7985326
Source: Rummagene, which extracts columns of genes from supplementary tables. Genes are given as human symbols even where the study used another organism, and not in the table's order.

Column: fimmu-12-615539.nxml--Gene
Caption: genes analysis were designed using a Primer-BLAST tool, and their sequences are presented in **Table 3**  Primers sequence and qPCR parametersADAM17FASFCGR3AIL1BIL1R
Genes (5): ADAM17, FAS, FCGR3A, IL1B, IL1R1
